Paper: PMC8917441
Gene lists read by software from the paper's tables and supplementary files (Rummagene). Names were converted to human gene symbols, whatever the organism studied; row order is not kept.

Column: ECAM2022-4473231.nxml--Node_name
Caption: degree (see Figure 5). The network features of potential hub targets are summarized in **Table 2**  Top 10 hub targets' PPI network characteristicsIL-6ALBAKT1TNFINSVEGFAMAPK3IL-10CXCL8CCL2
Genes (10): AKT1, ALB, CCL2, CXCL8, IL10, IL6, INS, MAPK3, TNF, VEGFA
